Paper: PMC10323140
Gene lists read by software from the paper's tables and supplementary files (Rummagene). Names were converted to human gene symbols, whatever the organism studied; row order is not kept.

Column: fphar-14-1153478.pdf-8-Name
Genes (16): IL1B GSK3B AKT1 MAPK1 JUN RUNX2 IL6 MYC MMP9 APP F2 CASP3 PTGS2 CAV1 CRP MMP2
